Gene lists read by software from the paper's tables and supplementary files (Rummagene). Names were converted to human gene symbols, whatever the organism studied; row order is not kept.

Genes (653): A1BG, A2M, ABHD14A, ABHD14B, ABI3BP, ACTB, ACYP2, ADAM22, ADAMTS1, ADAMTS4, ADGRB1, ADGRB2, ADGRB3, ADGRL1, ADGRL3, AEBP1, AFM, AGA, AGRN, AGT, AHSG, AKR1B1, ALB, ALCAM, ALDOA, ALDOC, AMBP, ANG, ANGPTL1, ANGPTL2, ANPEP, ANXA5, AP2B1, APCS, APLP1, APLP2, APOA1, APOA2, APOA4, APOB, APOC1, APOC2, APOC3, APOD, APOE, APOH, APOL1, APOM, APP, ARHGDIA, ART3, ASAH1, ATP1A3, ATP6AP2, ATRN, AXL, AZGP1, B2M, BCAN, BCHE, BLMH, BMP6, BPNT2, BTD, C16orf89, C1QA, C1QB, C1QC, C1QTNF1, C1QTNF4, C1QTNF5, C1R, C1RL, C1S, C2, C3, C5, C6, C7, C8A, C8B, C8G, C9, CA1, CA10, CA11, CA4, CACHD1, CACNA2D1, CACNA2D2, CACNA2D3, CADM1, CADM2, CADM3, CADM4, CALB1, CALR, CAMK2A, CAMK2D, CAMK2G, CANT1, CARTPT, CBLN1, CBLN3, CBLN4, CBR1, CCN2, CD109, CD14, CD163, CD200, CD44, CD59, CD81, CDH1, CDH13, CDH15, CDH2, CDH4, CDH6, CEL, CELSR2, CEMIP, CFB, CFD, CFH, CFHR1, CFHR2, CFI, CFL1, CFL2, CGREF1, CHAD, CHGA, CHGB, CHI3L1, CHI3L2, CHIT1, CHL1, CHRDL1, CKB, CLEC11A, CLEC3B, CLIC1, CLSTN1, CLSTN2, CLSTN3, CLU, CNDP1, CNTFR, CNTN1, CNTN2, CNTN3, CNTN4, CNTN6, CNTNAP2, CNTNAP4, CNTNAP5, COCH, COL12A1, COL14A1, COL15A1, COL18A1, COL1A1, COL3A1, COL6A1, COL6A3, COLEC12, COMP, COTL1, CP, CPB2, CPE, CPN1, CPQ, CRABP1, CRP, CRTAC1, CRYM, CSF1, CSF1R, CSN2, CSPG4, CSPG5, CST3, CST6, CTBS, CTSB, CTSD, CTSF, CTSH, CTSL, CTSO, CTSS, CTSZ, CUTA, CXCL16, CYCS, CYRIB, CYTL1, DAG1, DCC, DCD, DCN, DDAH1, DKK3, DLD, DNASE1L1, DNER, DPP6, DPP7, DPT, DSC2, DSC3, DSG2, DSP, DSTN, ECM1, ECM2, EFEMP1, EFEMP2, EFNA1, EFNB2, EGFR, ENDOD1, ENO1, ENO2, ENPP2, ENPP5, EPDR1, EPHA10, EPHA4, EPHA5, ERAP1, ERBB4, ESAM, EXTL2, F10, F12, F2, F5, FABP5, FAM120B, FAM171A1, FAM3C, FAT1, FAT2, FBLN1, FBLN2, FBLN5, FBN1, FCGBP, FDPS, FGA, FGB, FGFR1, FGFR2, FGG, FKBP1A, FLNA, FN1, FRZB, FSTL1, FSTL4, FSTL5, FTL, FUCA1, FUCA2, GAA, GABARAPL2, GALNT2, GALNT6, GALNT7, GAPDH, GC, GDA, GDF11, GDI1, GDI2, GFRA2, GGCT, GGH, GLDN, GLOD4, GM2A, GMFB, GMFG, GNPTG, GOLM1, GOT1, GOT2, GPC1, GPLD1, GPX3, GRIA4, GSN, GSTP1, HBB, HBD, HEG1, HEXA, HGFAC, HPR, HPRT1, HPX, HRG, HS6ST3, HSP90AA1, HSP90B1, HSPA5, HSPA8, HSPG2, HTRA1, ICAM5, IDS, IGF2R, IGFALS, IGFBP2, IGFBP4, IGFBP5, IGFBP6, IGFBP7, IGK, IGLON5, IGSF1, IGSF21, IGSF8, IL6ST, ISLR, ITGB1, ITIH1, ITIH2, ITIH3, ITIH4, ITIH5, ITM2B, JAM2, JAM3, JCHAIN, KCTD12, KIAA0319, KIAA1549L, KIT, KLK11, KLK6, KLKB1, KNG1, L1CAM, LALBA, LAMA2, LAMA4, LAMB1, LAMB2, LAMC1, LAMP1, LAMP2, LBP, LCAT, LCN2, LCP1, LDHA, LDHB, LGALS1, LGALS3BP, LILRB4, LINGO1, LMAN2, LRG1, LRP1, LRRC4B, LRRN1, LSAMP, LTBP1, LTBP2, LTBP4, LTF, LUM, LY6H, LYNX1, LYVE1, LYZ, MAN1A1, MAN1B1, MAN1C1, MAN2A1, MAN2A2, MANBA, MANSC1, MASP1, MATN2, MB, MCAM, MDGA1, MDGA2, MDH1, MDH2, MEGF10, MEGF8, MEGF9, MFAP4, MFGE8, MGAT1, MGP, MIA, MIF, MINPP1, MLEC, MMP2, MMRN2, MOG, MRC1, MRC2, MSN, MSTN, MXRA8, MYDGF, MYH4, NAGLU, NAXE, NCAM1, NCAM2, NCAN, NDRG2, NEBL, NEGR1, NELL2, NENF, NEO1, NFASC, NICOL1, NID1, NID2, NLGN1, NLGN2, NPC2, NPDC1, NPEPPS, NPTX1, NPTX2, NPTXR, NRCAM, NRN1, NRP1, NRP2, NRXN1, NRXN2, NRXN3, NTM, NTNG1, NTRK2, NTRK3, NUCB1, OAF, OGN, OLFML3, OMD, OMG, OPCML, ORM1, ORM2, P4HB, PAM, PAPLN, PARK7, PCDH1, PCDH10, PCDH17, PCDH7, PCDH8, PCDH9, PCDHAC2, PCDHGC5, PCMT1, PCOLCE, PCSK1N, PEBP1, PEBP4, PEPD, PFN1, PFN2, PGK1, PGLYRP2, PI16, PIGR, PIK3IP1, PITHD1, PKM, PLA2G15, PLD3, PLD4, PLEKHB1, PLG, PLOD1, PLOD3, PLTP, PLXDC2, PLXNB1, PODXL2, POMGNT1, PON1, PPIA, PPIB, PPIC, PRDX1, PRDX2, PRELP, PRG4, PRKCSH, PRNP, PROS1, PSAP, PSAT1, PTGDS, PTK7, PTN, PTPRD, PTPRF, PTPRG, PTPRK, PTPRM, PTPRN, PTPRN2, PTPRS, PTPRZ1, PVALB, PZP, QDPR, QPCT, QSOX1, QSOX2, RARRES2, RBP3, RBP4, RELN, RGMA, RGMB, RIDA, RNASE1, RNASE4, RNASE6, RNASET2, ROBO1, ROBO2, RPS27A, RTN4R, RTN4RL2, S100A8, SAA4, SCG2, SCG3, SCG5, SCRG1, SDCBP, SDF4, SELENBP1, SELENOM, SELENOP, SEMA3G, SEMA4B, SEMA6A, SEMA6D, SEMA7A, SERPINA1, SERPINA3, SERPINA4, SERPINA5, SERPINA6, SERPINA7, SERPINB1, SERPINB6, SERPINC1, SERPIND1, SERPINE2, SERPINF1, SERPING1, SERPINI1, SEZ6, SEZ6L, SEZ6L2, SGCE, SH3BGRL, SH3BGRL3, SHBG, SIAE, SIGLEC14, SIRPA, SLC3A2, SLC5A5, SLITRK1, SLITRK4, SNED1, SOD1, SOD2, SOD3, SORCS1, SORCS3, SORL1, SORT1, SPARC, SPARCL1, SPINT2, SPOCK1, SPOCK2, SPOCK3, SPON1, SPP1, SRPX, ST8SIA5, STX12, SUSD5, TAGLN, TAGLN2, TALDO1, TCN2, TF, TGFBI, TGFBR3, TGM3, THBS2, THBS4, THY1, TIMP1, TIMP2, TIMP4, TLN1, TMED4, TMEM132A, TMEM132C, TNR, TNXB, TPP1, TRHDE, TTR, TUBA1C, TXN, UNC5C, VASN, VCAM1, VCAN, VGF, VLDLR, VSIG4, VSTM2A, VSTM2B, VTN, VWF, WFDC2, WFIKKN2, XYLT1, YWHAB, YWHAE, YWHAG, YWHAZ
Column: pone.0218292.s007.xlsx-MAPU_n_726-Symbol
Caption: (**S3 Table**)  List of 726 genes from Max-Planck Unified Proteome Database (MAPU) and 88 proteins with overlap.(XLSX)  Click here for additional data file

Genes (49): A1BG, ACTB, AHSG, AMBP, APOA1, APOA2, APOA4, APOD, APOE, ATRN, AZGP1, BTD, C1R, C1S, C2, CD14, COCH, CYP21A2, EFEMP1, ERVMER34-1, FBLN1, FCGBP, FN1, HBB, HBD, HGFAC, HRG, ITIH1, ITIH2, ITIH3, ITIH4, JCHAIN, KLKB1, KNG1, LDHB, LUM, MEGF8, ORM1, PIGR, PLTP, PON1, PRDX2, PROS1, PTGDS, SERPINA1, SERPINA3, SERPINF1, SLC25A6, THRB
Column: pone.0218292.s007.xlsx-Overlap_n_88-
Caption: (**S3 Table**)  List of 726 genes from Max-Planck Unified Proteome Database (MAPU) and 88 proteins with overlap.(XLSX)  Click here for additional data file

Genes (29): A1BG, AHSG, AMBP, APOA1, APOA2, APOD, APOE, AZGP1, COCH, CYP21A2, ERVMER34-1, FCGBP, HBB, HBD, HRG, ITIH1, ITIH2, ITIH4, KNG1, MRS2, ORM1, PRDX2, PTGDS, SCN2A, SERPINA1, SERPINA3, SERPINF1, SLC25A6, THRB
Column: pone.0218292.s006.xlsx-Overlap_n_51-Symbol
Caption: (**S2 Table**)  List of 51 proteins previously identified from pathologic ears and 90 unique proteins added to the database.(XLSX)  Click here for additional data file

Genes (131): A1BG, A2M, ACTB, AFM, AHSG, ALB, AMBP, ANK1, APOA1, APOA2, APOA4, APOB, APOD, APOE, APOH, ATRN, AZGP1, BTD, C1R, C1S, C2, C3, C4BPA, C5, C6, C7, C8A, C8G, C9, CA1, CA2, CAT, CD14, CD163, CD5L, CFH, CFI, CLU, COCH, COL1A1, CP, CPN2, DSG1, EFEMP1, ENO1, EPB42, F10, F2, FBLN1, FCGBP, FGA, FGB, FGG, FLG2, FN1, GAPDH, GC, GPLD1, GSN, H2BC14, H4C1, HABP2, HBB, HBD, HBG1, HGFAC, HP, HPR, HPX, HRG, HRNR, IGFALS, IGH, IGK, IGL, ITIH1, ITIH2, ITIH3, ITIH4, JCHAIN, KLKB1, KNG1, KPRP, KRT1, KRT10, KRT14, KRT17, KRT2, KRT5, KRT6B, KRT6C, KRT9, LDHB, LGALS3BP, LPA, LRG1, LUM, MEGF8, MYH9, NLRP11, ORM1, ORM2, PGLYRP2, PIGR, PLG, PLTP, PON1, PRDX2, PRDX6, PROS1, PTGDS, S100A9, SERPINA1, SERPINA3, SERPINA4, SERPINA6, SERPINA7, SERPINC1, SERPIND1, SERPINF1, SERPINF2, SERPING1, SLC4A1, SPTA1, TGFBI, THADA, TTR, TUBA1B, UBB, VCP, VTN
Column: pone.0218292.s005.xlsx-IPA_n_159-Symbol
Caption: (**S1 Table**)  List of 228 identified core perilymph proteins and 159 unique genes from IPA.(XLSX)  Click here for additional data file

Genes (35): ABHD14A, ACE, ALDH1A1, AMY1A, ANXA2, ANXA5, C6, C8B, CD109, CHI3L1, COL1A2, CRYM, CTSD, DNASE1, ENDOD1, ENO1, FCN3, GPI, HABP2, HPR, HSP90B1, HSPA5, HSPA8, IGFALS, KRT71, MDH2, MYO6, NLRP11, PGM1, PKM, PRDX1, PRSS8, SOD3, TALDO1, VIM
Column: pone.0218292.s009.xlsx-Venn-Gene_Name
Caption: **S5 Table**  List of 38 proteins summarized in the Venn diagram that are differentially expressed between perilymph of patients with normal hearing and those with seere vestibular dysfunction.(XLSX)  Click here for additional data file

Genes (45): AHSG, ALB, APOA1, APOA2, APOA4, APOD, APOE, ARHGAP31, B2M, BLVRB, BRAP, C3, CA2, CDC16, CKM, COCH, CST3, DDX25, DISC1, ENPP2, FETUB, GC, HEMGN, HPX, KNG1, KRT73, KRT76, LARP7, MAP6, MATN4, MED23, MPHOSPH9, PCSK1N, PHACTR4, PPEF1, PPIL4, PTGDS, RASL11A, SCG5, SERPINA1, SERPINA5, TF, TNRC18, TRAPPC8, TUBD1
Column: pone.0218292.s008.xlsx-Mouse_n_56-Symbol
Caption: (**S4 Table**)  List of 56 genes from mouse perilymph and CSF and 15 proteins with overlap.(XLSX)  Click here for additional data file

Genes (8): APOA1, APOA2, APOA4, APOD, APOE, CA2, GC, HPX
Column: pone.0218292.s008.xlsx-Overlap_n_15-Gene_names
Caption: (**S4 Table**)  List of 56 genes from mouse perilymph and CSF and 15 proteins with overlap.(XLSX)  Click here for additional data file

Genes (11): AHSG, APOA1, APOA2, APOA4, APOD, APOE, COCH, ERVMER34-1, KNG1, PTGDS, SERPINA1
Column: pone.0218292.s008.xlsx-Overlap_n_15-PROTEIN
Caption: (**S4 Table**)  List of 56 genes from mouse perilymph and CSF and 15 proteins with overlap.(XLSX)  Click here for additional data file

Paper: PMC6559673
